Source: Rummagene, which extracts columns of genes from supplementary tables. Genes are given as human symbols even where the study used another organism, and not in the table's order.

Genes (50): MLH1, TP53, PDGFRA, ERBB2, AKT1, VHL, NRAS, MPL, RB1, FGFR1, ERBB4, STK11, JAK3, APC, SMARCB1, CDH1, KRAS, IDH1, RET, GNAS, IDH2, FBXW7, MET, GNAQ, GNA11, BRAF, ABL1, HNF1A, SMAD4, KDR, SMO, PTPN11, PTEN, EZH2, FLT3, FGFR3, SRC, HRAS, ALK, NPM1, ATM, FGFR2, CDKN2A, JAK2, EGFR, CTNNB1, KIT, NOTCH1, CSF1R, PIK3CA
Column: path0233-0217-SD1.xls-Supplementary_Table_1A-Unnamed_3
Caption: Targeted regions of the 50-genes Ampliseq Cancer Hotspot Panel v 2 and the Ampliseq custom panel

Genes (7): KRAS, CDKN2A, TP53, RNF43, GNAS, SMAD4, BRAF
Column: path0233-0217-SD1.xls-Supplementary_Table_1B-Unnamed_3
Caption: Targeted regions of the 50-genes Ampliseq Cancer Hotspot Panel v 2 and the Ampliseq custom panel

Genes (15): TP53, KRAS, NRAS, FGFR3, PTEN, IDH1, STK11, SMAD4, BRAF, ATM, GNAS, SRC, CDH1, CTNNB1, CDKN2A
Column: path0233-0217.nxml--Genes
Caption: was observed in 46/48 (96%) cases, while 29 neoplasms (60%) had multiple gene alterations (Table**3**)  Mutational profiling of the 52 intraductal pancreatic neoplasms according to pathological dataGNASKRASTP53BRAFCTNNB1IDH1STK11PTENATMCDH1CDKN2AFGFR3NRASSMAD4SRC

Paper: PMC4057302
